Paper: PMC11290485
Gene lists read by software from the paper's tables and supplementary files (Rummagene). Names were converted to human gene symbols, whatever the organism studied; row order is not kept.

Column: sciadv.adn8750_sm.pdf-5-Unnamed_0
Genes (20): NME2, H1-4, HBG1, HNRNPD, S100A10, PSME2, DYNLL1, PLIN2, HSP90AB1, H3C4, MIF, EIF5, LXN, CD63, COX4I1, HBG2, H1-5, NDUFS6, PVALB, BEX1

Column: sciadv.adn8750_sm.pdf-5-Unnamed_1
Genes (20): PLIN2, S100A10, PVALB, RAB6B, BEX1, LXN, HBG1, HSP90AB1, CD63, PSME2, PRKCB, COXFA4, KCNK1, ARL4A, SLC25A39, TESC, HLA-A, GP1BB, NCOA4, HBG2

Column: sciadv.adn8750_sm.pdf-6-Unnamed_0
Genes (19): RPL38, FAM178B, RPS27, APOC1, AKR1C3, RPS21, GLRX, TMSB4X, PLCG2, MYL4, RPS29, EPCAM, SYNGR1, S100A4, APOE, RPL37A, S100A6, MT1G, HBM
